Paper: PMC9092402 (part 5 of 6)
Source: Rummagene, which extracts columns of genes from supplementary tables. Genes are given as human symbols even where the study used another organism, and not in the table's order.

Column: advancesADV2021006410-suppl2.xlsx-Table_S9-Unnamed_76
Caption: Click here for additional data file
Genes (85): AHDC1, ARHGAP33, ATP2C1, ATP6V1D, CBLC, CBX3, CCDC85C, CDK5R1, CEACAM21, CFH, CNKSR2, COG4, COX7A2L, DENND1A, DNAJC13, ELP1, EMILIN1, FAM107A, G6PC3, GPR68, HMGCS2, HPX, HSPH1, IGFBP1, ITGB1BP1, KCNAB2, MAT2B, MFAP5, MPHOSPH6, MPZL1, MRPL24, MXRA5, MYOD1, NCK2, NRCAM, PCDHGA9, PIAS1, PLAT, PLSCR1, PPM1F, PRMT3, PTGIS, PTPN9, PVALB, RAB7A, REM1, RIPK1, SEC24A, SERPIND1, SF3A1, SIM1, SIRT2, SKIC3, SLAMF8, SLC17A1, SLC35B1, SLC66A1, SNX11, SNX13, SOS1, SPIN1, SPOCK2, SPRING1, SRC, SYNPO2L, TDRD7, TECPR2, THPO, TLR7, TMEM115, TMEM126B, TMEM147, TMEM59L, TMEM9B, TPP2, TRMT61A, TSPO2, UPF2, USO1, VPREB1, XYLT2, ZBED5, ZFC3H1, ZFPL1, ZMYM4

Column: advancesADV2021006410-suppl2.xlsx-Table_S9-Unnamed_77
Caption: Click here for additional data file
Genes (81): AKAP8, APPL1, ATP6V1H, BSN, BUB3, C19orf53, CD163, CDC14A, CEP57, CLEC1A, CLEC5A, CLPP, DENR, DHX38, DPEP2, FAIM2, FZD7, GAS7, GIMAP6, GPR132, GREM1, HAMP, HGD, HGFAC, HP, HRG, HS3ST3A1, IQSEC2, ITIH2, KDELR1, LONRF3, MARCO, MBTPS1, MRPS31, NEUROG2, NKX6-1, OBSCN, OMG, PEX2, PHLDB1, PODXL, PORCN, PRKCE, PTN, RAB3A, RGS9, RNF10, SERINC3, SLAMF8, SLC24A1, SLC5A2, SLC9A6, SLN, SMC5, SNED1, SRF, STAP1, STAT2, STRAP, STX12, SYNCRIP, TAOK2, TBC1D16, TBC1D17, TCAP, TFB2M, TLR8, TMED10, TMEM70, TNNT2, TPT1, TRAPPC3, TRIM29, UBAC1, VSIG4, YLPM1, ZBTB16, ZNF37A, ZNF688, ZNF780B, ZXDB

Column: advancesADV2021006410-suppl2.xlsx-Table_S9-Unnamed_78
Caption: Click here for additional data file
Genes (80): ACSM5, ANKRD1, APPBP2, ARHGAP26, ASAP2, ATXN2L, AURKA, CCN4, CCR2, CD101, CDC50B, CDK2AP1, CGRRF1, CNKSR1, COPB2, DDN, DDX18, DNAJC2, DNASE2B, EFR3A, EI24, ESS2, FERRY3, GANAB, GGCT, HAP1, HHEX, HMGCS2, HPX, HSPB7, IFT27, IGFBP1, IL17RA, IL18RAP, IL19, INPP5E, ITIH3, KDELR2, KEAP1, KLK5, LILRB2, LYPLA2, MATR3, METAP1, MS4A4A, MS4A6A, MYL11, NEUROD6, NHEJ1, NPY5R, OSBPL11, PCDH12, PCDH9, PIKFYVE, PIR, PPARG, PROS1, PTPRN, RAD21, REC8, RGS16, RGS5, RIPK1, SIGLEC7, SIGLEC9, SLC18A2, SLC49A3, SMC2, SNX3, SPIB, TAOK2, TCF21, TMEM11, TREM2, TRIM10, TSN, UCP3, ZFYVE21, ZNF133, ZZZ3

Column: advancesADV2021006410-suppl2.xlsx-Table_S9-Unnamed_79
Caption: Click here for additional data file
Genes (79): ABTB2, ADAMDEC1, AGGF1, APBB3, ARHGEF1, ATXN2L, CD209, CHAC1, CYTH2, DCTN6, DDX24, DSTN, DYNLT1, ECD, EFEMP2, EIF2S2, EIPR1, EMILIN1, FKBP15, FSTL4, G0S2, GDF3, GDF5, GMPPA, GNL2, GTPBP4, HAMP, HLF, HP, HRG, HTATIP2, ITIH2, KLF1, KNG1, LDHAL6B, LRRC17, LY86, LYPLA2, MAP7D3, MAST2, MED16, MKRN2, MTMR3, MYL12A, MYOM1, MYOZ1, NTRK1, OASL, OSBPL11, P2RY13, PCP4, PDE5A, PODNL1, PSTPIP1, PTGER2, RAB27A, RANBP3, RARB, RB1, REEP1, RGS9, RORA, S1PR2, SEMA6C, SIGLEC7, SLC66A1, SNAPC4, SNX5, SPTBN5, SYN2, THRAP3, TMPO, TUBG2, TXNL1, VPREB1, ZDHHC24, ZKSCAN4, ZMYM4, ZNF142

Column: advancesADV2021006410-suppl2.xlsx-Table_S9-Unnamed_80
Caption: Click here for additional data file
Genes (78): ADAM19, AKAP3, ARHGEF1, ARPC4, BTAF1, BTBD8, C1orf116, CHMP5, CIAO1, CILP, CLDN17, CLEC10A, CLEC5A, CNIH4, COPS2, CPA4, DBF4, DEF6, DLC1, ECPAS, EID1, EIF4E2, EMCN, EMILIN1, ERGIC3, FAM32A, FEZ2, GIPC1, GOLGA7, GUF1, HAT1, HPD, HPX, HSD11B1, HYAL1, IL17B, IL18RAP, INTS5, ITIH3, KIF3B, LGALS4, LHX2, LILRA5, LSM6, MANF, MTDH, NTRK2, NUBP2, PDE9A, PEX11B, PRDX4, PTPRJ, RARRES1, RASL11B, RBL1, RTN1, SGK1, SIGLEC8, SIGLEC9, SLC38A7, SLC49A3, STAR, SYPL1, TMEM70, TNFRSF14, TPI1, TREM1, TTK, TUSC2, U2AF2, UBE2D2, USP14, USP36, YKT6, ZDHHC24, ZNF155, ZNF324B, ZNF771

Column: advancesADV2021006410-suppl2.xlsx-Table_S9-Unnamed_81
Caption: Click here for additional data file
Genes (76): ACSL6, ACTR1A, ADAMDEC1, ADO, ANAPC5, AZIN1, BAG5, BCAS2, BCL2L13, CACNA1H, CCR2, COPZ2, CORO7, CSRP3, CUTA, DCTN6, DHX38, DOK2, ELL, GAR1, GDAP1L1, GNA13, GPR52, HPGDS, HPN, HRG, HSD17B2, HSPB7, IBTK, IGFALS, IMP4, INPP4B, IPO13, IRX4, KNG1, KSR1, LBX1, LEFTY1, LIPC, MACROH2A1, MAP4K5, METAP2, MS4A6A, MYL9, NCBP2, PAX7, PEG3, PLEKHB2, POMT2, PPM1F, PRKRA, PSTPIP1, RAB3B, RARRES2, RGS9, RHOT1, RRAS2, RRM1, SCN1A, SEC24C, SF3B5, SIGLEC7, SLC1A4, SLC25A24, SOX18, TMEM59, TNR, TRAF1, TSHB, UBE2D3, VAMP3, VPS53, XPOT, ZBED2, ZBTB1, ZBTB16

Column: advancesADV2021006410-suppl2.xlsx-Table_S9-Unnamed_82
Caption: Click here for additional data file
Genes (74): ADCK2, ANGPTL4, ANKRD55, ARHGEF1, ARHGEF15, ASAP2, AVIL, BAG2, BAG3, BAHD1, BFSP2, CAMKV, CCL1, CCR9, CD93, COL5A3, CTNNA3, DACT1, DIRAS3, DNAJA2, ERGIC3, GLRX2, GNL2, GYG2, H2BC13, HPX, HYAL1, IGF2BP3, IL18RAP, ITIH3, KEAP1, KIF2C, LECT2, LUC7L3, MAOB, MAP3K2, MIER2, MRPL40, MYH13, N4BP1, NCKAP1, NOP10, NPTN, NUP93, ODR4, ORMDL2, OTOF, PDHA2, POSTN, PPM1F, PSTPIP1, REM1, RETN, RGS4, RHBDF2, ROBO4, SAE1, SERPINI1, SEZ6L, SH3GL2, SIGLEC9, SLC12A2, SLC61A1, TMEM33, TMEM59L, TNFRSF4, TP73, TXNDC9, TXNL1, UBE2N, WNT2, XPOT, ZBTB1, ZNF174

Column: advancesADV2021006410-suppl2.xlsx-Table_S9-Unnamed_83
Caption: Click here for additional data file
Genes (75): ACTR1A, ADAMDEC1, ARL8B, ATP2C1, ATP5MJ, CCL2, CCN4, CD160, CD163, CLEC1B, COMMD9, CPSF1, CRLF1, CROCC, DERA, ENDOU, FAIM2, GANAB, GPR173, GPR52, GRAP2, H2BC14, HMGN4, HRG, IARS2, IGFALS, JTB, KHK, KIF20A, KIF3B, KYNU, LGALS4, LILRB1, LSR, MAT1A, MXRA8, MYL11, NKAIN1, PCTP, PGRMC1, PIP4K2C, PLP1, PPCS, PPP1R13L, PPP3CA, PREPL, PTP4A2, RALY, RAMP3, RASIP1, RRAD, RRAS2, SEC24A, SHMT2, SLAMF8, SLC1A6, SMPX, SNED1, SNX17, SOX10, TBC1D16, THAP3, TMED7, TMEM161A, TOP3B, TRIM32, TRPC3, TSPAN2, TXN, TXNL4B, UQCRC2, UTF1, WDR59, ZIC3, ZWINT

Column: advancesADV2021006410-suppl2.xlsx-Table_S9-Unnamed_84
Caption: Click here for additional data file
Genes (75): ACTR1A, BET1L, CBLL1, CCDC88A, CD101, CD300C, CFDP1, CNBP, COPS6, CTR9, CXCL12, DDX49, DHRS3, DMAC2, DPEP2, EIF3M, FAM120A, FBXL18, GANAB, GIT2, GPR68, GPR87, HAMP, HDHD5, IGFBP1, INHBC, ITGA8, ITIH3, KLKB1, LIPC, MAML1, MBL2, MED9, MINPP1, MMP24, NDUFAF1, NPHS2, OBI1, OLFML3, OTOF, PARK7, PCGF3, PMFBP1, PMP2, PMPCA, PRKCG, RAB11FIP2, RNF11, RNF8, RWDD1, SALL1, SCAMP1, SIGLEC9, SLAMF1, SLC16A6, SLC24A2, SLC38A10, SLC6A1, SNX17, SOX14, SP100, SPAG9, TAF1B, TMED10, TMEM39B, TTLL5, TXNDC9, TYR, UBE2D4, UQCR10, VRK2, WBP4, WDR41, YIF1A, ZNF654

Column: advancesADV2021006410-suppl2.xlsx-Table_S9-Unnamed_85
Caption: Click here for additional data file
Genes (75): ACSBG1, ADAMDEC1, ADAMTS2, ADIPOQ, ANP32B, ASB4, B4GALT3, BAG2, CLPP, COL14A1, COPS8, CROCC, CSTF2T, DAP3, DCAF7, DNAJC13, DNASE2B, DYNC2I1, EDF1, FGL2, GIMAP4, GRAP2, HES2, HSPB7, INSR, ITIH2, ITM2A, KHK, KLHL26, KNG1, LRRC8E, LYPLA1, MAOB, MAP3K6, MAPK10, MFN1, MS4A6A, MT1G, N4BP3, NBAS, NID2, NOL7, NUP188, NUP85, PDIA6, POU1F1, PSTPIP1, QKI, RAB3GAP1, RACGAP1, RCN3, RNF7, SCG3, SDC2, SEMA6C, SF3B2, SFRP4, SIX5, SLC25A24, SLC8A1, SOS1, SPG21, STAT1, TMEM161A, UBAP2L, UNC5C, USP15, VPS35, WASHC5, XPNPEP1, YIF1B, ZDHHC3, ZMAT4, ZNF444, ZPBP

Column: advancesADV2021006410-suppl2.xlsx-Table_S9-Unnamed_86
Caption: Click here for additional data file
Genes (75): ABCA6, ADAM20, ADAM21, ADCK2, ARHGEF12, ATG3, AURKA, CALCOCO2, CD101, CDC37, CHD1L, CLDN14, CNIH4, DDX25, DMAC2, EPPK1, ESRP1, ESS2, ESYT1, FARS2, FBXO40, FXR1, GMNN, GTF2H5, HEATR1, HNRNPA0, ITIH2, ITIH3, KLKB1, LAX1, LBP, LILRA1, LSG1, LY86, MAT1A, MORF4L2, MS4A4A, MT1M, MYH13, MYOZ1, NCR1, NECAP2, NOP16, NRBP1, OLAH, OTOF, PCDHGA9, PGAP1, PPEF2, PTPRR, RAMP3, RAP1GAP2, SART3, SEC16A, SEMA3E, SIX1, SLC14A1, SNAP25, SOX13, SPAG7, STAB1, STAT5A, STK25, TMEM184C, TNFRSF12A, TRAF3IP3, TRIM32, TUBG2, TXNDC9, UBA2, UNG, WDR45, XYLT1, ZBTB17, ZNF211

Column: advancesADV2021006410-suppl2.xlsx-Table_S9-Unnamed_87
Caption: Click here for additional data file
Genes (69): AHNAK, ARHGEF12, ARL2BP, BTBD7, CABP1, CHFR, CTR9, CUL1, EIF4E2, EPN3, EXOC1, GANAB, GLRX2, GRAP2, IFI44, ITIH3, KCNJ8, KCNQ4, KLF15, KNG1, LAPTM4A, LCAT, LMTK1, LONRF3, MBL2, MORC2, MRC2, MS4A4A, MTTP, MYOZ2, NECAP2, NUP210, NUSAP1, OGFR, PABPC4, PACS1, PCGF3, PRDM11, PREB, PREPL, PRKACG, PROZ, PVALB, RAD50, RANBP3, RGS19, RGS6, RNF220, SEC61B, SEMA6B, SLC12A8, SLC22A3, SNCG, SNED1, SPARC, SPATA7, SPOCK3, STX3, TMEM50A, TMPO, TREH, UBE2D4, UFC1, USP34, USP39, UXT, VPREB1, ZC3H7B, ZNF614

Column: advancesADV2021006410-suppl2.xlsx-Table_S9-Unnamed_88
Caption: Click here for additional data file
Genes (71): ABCB9, AHSP, AKAP13, ASCC3, ATG5, ATP6V1D, ATXN10, BAIAP3, C5orf15, CAMSAP1, CLPB, CPAP, CROCC, DCTN2, DERA, DNAJC13, DPYSL4, FBP2, FBXO9, FNDC3A, GFPT2, GLT8D1, GREM1, ISG15, KHK, KLRG1, KNG1, LBP, LGALS4, LILRB2, LMBR1L, LRPPRC, LYPLA1, MACROH2A1, MIOS, MT1G, MYLK, OTOF, PCDHGB5, PKNOX2, PKP4, PRL, PRND, PTGES3, RAB3A, RGS9, RRP1, RWDD2B, SEC61A1, SKIC3, SLAMF8, SLC25A36, SORL1, SPP1, ST8SIA3, TAGLN, TAP1, TCF25, TIMM17A, TMEM40, TMEM59, TOR1AIP1, TRAPPC2L, TREM2, TSEN34, URB2, USP1, VPS54, ZNF174, ZNF34, ZNF592

Column: advancesADV2021006410-suppl2.xlsx-Table_S9-Unnamed_89
Caption: Click here for additional data file
Genes (70): ANKRD1, ANO2, API5, ATF6, ATP6V1H, BAG3, CAMK1G, CARM1, CARS2, CASZ1, CDC123, CNOT1, CTDSP1, DLGAP5, DTL, FERMT1, GPRC5B, GREB1, HDHD5, HS3ST3A1, HTATIP2, ICMT, IFT46, KALRN, KCTD2, KIF23, KLKB1, LCAT, LECT2, LUC7L3, MADCAM1, MAN1A1, MAPK12, METAP2, MPHOSPH6, MT1M, NDUFAF1, NNMT, NR2F1, OTUD4, PAPOLA, PITPNB, POMT2, PPM1F, PRDM11, PSMD14, RGS7, RNF11, RTN3, SCARF1, SCGN, SEC14L5, SLC13A2, SLC35B1, SLC49A3, SST, STK25, STMN4, SYP, TBX2, TOMM20, TREM2, TREX1, UPF2, URB2, VPS35L, WDR41, ZBTB16, ZBTB39, ZFTA

Column: advancesADV2021006410-suppl2.xlsx-Table_S9-Unnamed_90
Caption: Click here for additional data file
Genes (69): ADCK2, ALDH1A2, BTBD1, CD93, CDIPT, CLEC10A, CLPP, CNKSR1, CUL7, DENND1A, DLEC1, DNAI1, EDC4, EDIL3, ENOSF1, GAR1, GIPC1, GNG13, HRH4, HSD17B12, INTS15, KAT5, KCNQ4, KCTD5, KDELR2, KIF14, KIF17, KNG1, KRT75, LGALS4, LMCD1, LMOD1, MAST1, MT1F, MTCH1, MTTP, MYO16, MYOZ1, NCAPG2, NCOR2, NRBF2, ORM1, PKNOX2, PNMA2, POGK, PRPF18, RASL12, RGS16, SCN7A, SEMA6B, SF3A1, SLC2A9, SLC66A1, SNPH, SNX17, SPAG8, SUB1, TAC1, TAGLN, TCN1, TFPI, TOP3B, UBXN2B, YIPF4, ZBTB39, ZFYVE16, ZMPSTE24, ZNF174, ZNF471

Column: advancesADV2021006410-suppl2.xlsx-Table_S9-Unnamed_91
Caption: Click here for additional data file
Genes (68): ACBD3, ACTR1B, ARPC2, BCKDK, C11orf58, CAMKK2, CCL21, CDCA8, CER1, COL5A3, COMMD8, CRYZL1, DCTN2, DDX27, DENR, DSTN, EMID1, GDF5, GIT2, GNLY, GPR107, GPR37L1, HAMP, HAUS2, IPO7, IQSEC2, LBP, LILRA5, LIPC, LRRC17, LSR, LYVE1, MAN1A1, MAPK8IP3, MCF2L2, MLH3, MT1G, MTCH1, MYLK, MYOF, NMUR1, NUDT9, OTC, POPDC2, PTP4A2, RAB25, RIC8A, RNF144A, RORA, SEC62, SGSM2, SKIC3, SLC66A1, STAP1, TAF1B, TAX1BP1, TBL1X, TGM2, TIMM17A, TLK1, TLR1, TM6SF1, TMEM109, TRPC4AP, TSEN34, ZBTB6, ZDHHC3, ZNF771

Column: advancesADV2021006410-suppl2.xlsx-Table_S9-Unnamed_92
Caption: Click here for additional data file
Genes (69): ALDH6A1, AMOTL2, ARFRP1, ARL8B, BTN3A3, CCR2, COMMD8, CXCR6, DCLRE1B, DIPK2B, DLEC1, DNASE2B, EIF2AK1, FANCI, FXYD7, GPR68, H2BC17, HIBCH, HNRNPA0, HPS6, HTATIP2, JMJD6, LAPTM4A, LCAT, LILRB1, LONRF3, MAN1A1, MIIP, MLLT11, MRPL20, MT1X, MTCH2, NGLY1, NNMT, NOC2L, PAH, PICK1, PITRM1, PLK4, PSTPIP1, PWP1, RAD50, RHOF, RNPS1, RTN1, S100A14, SEMG2, SNUPN, SOCS3, STAB1, STK16, TBL2, TBXAS1, TECPR2, THY1, TMEM185B, TMEM33, TMPRSS11D, TNFRSF12A, TSPAN7, TYR, UBXN4, USP15, WDR41, YAP1, ZEB2, ZFAND3, ZNF675, ZNHIT1

Column: advancesADV2021006410-suppl2.xlsx-Table_S9-Unnamed_93
Caption: Click here for additional data file
Genes (65): ABI2, ACTR1B, AHSA1, ARPC1A, ARPP21, CBX3, CD300C, CDIPT, CERT1, CIAO1, CLPP, COPS6, CUL7, DLK2, FARP2, FOXD3, GIPC1, HDAC7, HJURP, HNF1B, IL20RA, JMJD6, KLHL26, KLRG1, LECT2, LY86, MAOB, MBOAT7, MMRN2, MORC1, MRPL3, MS4A4A, MT1F, MTMR14, MXRA8, MYL9, NECAP2, NR2E3, NSUN3, OPA3, ORM1, PKNOX2, PLA2G6, PRKD2, RRS1, RUVBL1, RYR2, SCFD1, SEC22A, SERPINA5, SF3B2, SI, SIGLEC7, SPAG9, SYNPO2L, TIMP1, TMEM127, TMEM59, TMEM70, TMSB15A, TRPC3, TTC27, TYRP1, ZC3H15, ZNF768

Column: advancesADV2021006410-suppl2.xlsx-Table_S9-Unnamed_94
Caption: Click here for additional data file
Genes (64): ACTR10, ARFRP1, ARL8B, ATP6V1D, BFSP2, C1orf116, CALCOCO2, CBX6, CD101, CD96, CHD9, CUL7, CUX2, ESS2, ESYT1, FAM124B, FRS3, GORASP1, HDHD5, HPS6, IGF2BP3, LGALS4, LILRA1, LRRN3, LSM1, MAT1A, MCM10, MT1G, NCKAP1, NIT2, NPTN, NR2F1, OBSCN, OLAH, OTC, PCK1, PCSK6, PJA2, RAB35, RBM34, RCN3, SCN1A, SEC63, SLC5A4, SNX5, SPON2, SSNA1, STAM2, STMN2, TIMP2, TMEM147, TMSB10, TRAPPC3, TRIM10, TTC23, UBA7, UBE2D4, UBE2Z, UBXN6, WDR11, WDR12, WWP2, XYLB, ZNF208

Column: advancesADV2021006410-suppl2.xlsx-Table_S9-Unnamed_95
Caption: Click here for additional data file
Genes (65): ABCB1, ADAMTS12, AIPL1, ALPK3, AP1M2, ARMH3, ASPN, ATP6V1H, BTN2A1, CENPN, CLEC5A, COLQ, ECPAS, ERG28, GRAP2, HSPB7, HTATIP2, IPO7, IRS4, KCMF1, KCNAB1, KIF17, KLRG1, LILRB1, LILRB3, LIPC, LYVE1, MAP3K13, MBL2, MMP28, MRPS28, MT1X, MYCT1, NAALADL1, OSBPL11, PABPC4, PAH, PCK1, PGRMC1, PLXNC1, POSTN, RABGEF1, RGS19, RRP1B, SCN2A, SEC61A1, SF3B4, SIGLEC8, SLC38A7, SLC5A5, SPATA7, STUB1, SUSD4, TGFB1I1, TMEM115, TNIP2, TNS1, TOM1L2, VGF, XPOT, YKT6, ZC3H15, ZFTA, ZKSCAN3, ZMPSTE24

Column: advancesADV2021006410-suppl2.xlsx-Table_S9-Unnamed_96
Caption: Click here for additional data file
Genes (65): ABCB4, AKAP3, AP3B2, ATG5, BEX1, CABIN1, CCDC47, CD160, CD96, CHCHD2, COPS6, GIT1, GLT8D1, GORASP2, HKDC1, HMG20B, HMGN4, HPGDS, IL17RC, LILRA2, LILRB2, LIPF, LONRF3, LYVE1, MAN1A1, MAP7D3, MPIG6B, MT1G, NES, NMUR1, NOP10, ORM1, PBK, PGLS, PREB, PTGES3, RANBP3, RANBP9, RAX, RNF34, SCRG1, SEC61A1, SEC61B, SERPINA1, SERPINA5, SH3GL2, SLC6A1, SLCO5A1, SMC5, SPEG, SSX3, STIP1, STRAP, SUCLG1, TGFB2, TMBIM4, TPM1, TRIP4, TULP4, TXNL4B, USP36, WARS1, YIPF2, ZBED2, ZFP30

Column: advancesADV2021006410-suppl2.xlsx-Table_S9-Unnamed_97
Caption: Click here for additional data file
Genes (65): ABCC9, ADPGK, ALX1, ATF7, ATXN2L, BRSK2, COG4, COPS6, DOLK, ELMO3, FERRY3, FRS2, FTO, GALR2, GFOD2, GGA1, GLIPR1, GLYAT, GNLY, H6PD, HMGN4, KLK14, LILRB4, MAT1A, METAP1, MRPL15, MT1M, MYL12A, NME5, NUAK2, OGFR, PCDH12, PCK1, PCSK6, PDIA6, PKNOX2, PLA2G2A, PRMT8, PUF60, RBM25, REM1, RGS9, RTN3, SERPINA1, SLC1A6, SLC35A5, SLC6A11, SPC25, STUB1, STX8, STYXL1, TASL, TBL2, TESK2, TFG, TMED1, TNFRSF12A, TOM1L2, TPM2, TRPC4, UBXN6, USP48, UTP3, WDR11, ZNF510

Column: advancesADV2021006410-suppl2.xlsx-Table_S9-Unnamed_98
Caption: Click here for additional data file
Genes (62): ABCB1, ABI2, AHCTF1, ALDH6A1, BTBD1, CDC123, CEPT1, CPSF4, CRISPLD2, CXCR6, DERA, DKKL1, DLGAP5, DNAJC12, DOT1L, DPM1, EMILIN1, F11R, FBXL5, FKBPL, GPNMB, HMGXB3, ICMT, KERA, LEFTY1, LYPLA2, MRPL9, MRPS28, MRS2, MTTP, NGRN, NMUR1, OSBPL9, PADI2, PCCA, PLVAP, PODNL1, PWP1, RAB35, RPL13A, RTN4, SERPINA4, SERPINF2, SHQ1, SLC10A2, SLC13A2, SLC35B1, SLC6A1, SMC2, SORBS2, SPARCL1, SPTBN5, TMEM126B, TNFSF4, TNS4, TXLNA, UCP2, WDR47, WTAP, WWP2, YAP1, ZFTA

Column: advancesADV2021006410-suppl2.xlsx-Table_S9-Unnamed_99
Caption: Click here for additional data file
Genes (62): ABCB4, ADAMTS8, ADI1, AKAP13, ALS2CL, ANKS1B, ARHGEF11, ARPC2, B3GNT4, CACNA1G, CCNB2, CD2AP, CDC37, CEACAM21, CLEC10A, CLEC4E, COLEC10, COPS8, CPSF1, CREB3L1, CXCR6, FILIP1L, HAMP, HMGN4, IBTK, IFI44, IGF2BP3, KIF21B, LILRA5, MBTPS2, MKRN2, MRPS16, MRTFB, MT1F, MYLK, NAE1, NDOR1, NUDT9, NUP37, PCK1, PHF20L1, POFUT2, PON1, PPFIBP2, PRG4, SERPINF2, SLC13A1, SLC8A1, SNRNP200, SNTG2, SRCAP, TCEAL4, TIMM17B, TMEM115, TMEM9B, TOP3B, TUSC2, UCHL1, VTI1B, WT1, YIPF2, ZNF549

Column: advancesADV2021006410-suppl2.xlsx-Table_S9-Unnamed_100
Caption: Click here for additional data file
Genes (59): ADM2, AMOTL2, ANGPTL7, ARC, BET1L, CAMKK2, CD160, CDCA3, CLCA4, CLEC1A, CNKSR1, DDX19A, DDX56, EID1, EIF2B5, ERLIN1, FAM107A, FXYD1, GMEB1, GORASP2, HAMP, INA, IQGAP2, ISCU, JMJD6, KANK3, KCNAB2, LMOD1, LONP1, LYPD1, MRPL40, MT1G, MUL1, NID2, NNMT, PAX8, PGRMC1, PLXDC1, PODNL1, PSMD14, PZP, RDH11, RRAS2, RRH, SERP1, SERPINA1, SERPINF1, SLAMF8, SNAP25, SPIN1, SSX5, STK25, STRAP, TAF1B, TIPRL, TMCC2, TMEM33, TREX1, VCAM1

Column: advancesADV2021006410-suppl2.xlsx-Table_S9-Unnamed_101
Caption: Click here for additional data file
Genes (58): AFG3L2, ARHGEF15, ARHGEF16, BFAR, BTBD8, CALCOCO2, CAPN10, CCL16, CCR9, CD160, CNPY2, DNASE2B, DYSF, ECD, FERRY3, FSTL4, FUBP3, GABARAP, GIMAP6, GIT1, GNLY, GNMT, GP6, GPR85, HDAC11, HS3ST3B1, IFI44L, IFITM1, IGF2BP3, KLRG1, LILRB1, MAP7D3, NFASC, NOP10, NTN1, OLFML2A, ORM1, PC, PLK4, PON1, PSTPIP1, RAB33A, RPL36, SEC61G, SERPINA1, SERPINA4, SLC12A5, SNCG, SVEP1, TAC1, TMED9, TMEM184B, TSLIG3A, TUSC2, VPS33A, WNT5A, ZBTB7A, ZNF444

Column: advancesADV2021006410-suppl2.xlsx-Table_S9-Unnamed_102
Caption: Click here for additional data file
Genes (56): ABCC8, ABI1, ADAM12, AGTPBP1, BUB3, C19orf53, CD300C, CD96, CEP250, CIAO1, CLEC1B, CORO7, CSPP1, CXCR6, DOC2B, ENTREP3, FBXL8, FHL5, FNDC8, GAS7, GMPR2, GPR162, HNRNPA0, KLHL1, LZTS1, MCTS1, MRS2, NBAS, NRXN3, NSUN3, OTC, PCCA, PDCD10, PLA2G2A, PMPCA, POLR1G, POP4, PXMP2, RALY, RNF167, RPH3A, RRAS2, SERPINF2, SLC2A2, STX12, SULF1, TCEAL4, TLL2, TM9SF1, TMED9, TMEM127, TMEM87A, TUSC2, UBXN6, YAP1, ZZZ3

Column: advancesADV2021006410-suppl2.xlsx-Table_S9-Unnamed_103
Caption: Click here for additional data file
Genes (55): ACTR10, ADAM19, ADAM30, ALG5, ARHGEF15, ASPN, ATP1B4, BCL2L11, CD101, CD93, CDIPT, CLEC3B, COMMD4, CUX2, DBF4, DCAF7, DHRS7B, DIDO1, ELOVL1, ERAL1, ERP29, FRMPD4, FXYD1, HAMP, ICOS, IKZF3, IL17RC, LAX1, LILRA1, LIMD2, LMOD1, MFAP5, MXRA5, NLGN1, NRXN1, PAH, PARK7, PCDH12, PCK1, PIR, PRDX4, RARRES2, REEP1, SERPINF2, SLC6A1, SPIN1, TAOK3, TCTN2, TINF2, TTLL5, UBXN6, VAMP2, VENTX, WDR46, ZNF446

Column: advancesADV2021006410-suppl2.xlsx-Table_S9-Unnamed_104
Caption: Click here for additional data file
Genes (55): AAK1, ARPC4, ATG5, ATP10B, ATXN10, BIN2, CD160, CLDN14, CPSF7, CYTH4, CZIB, DLEC1, DNAJC28, DNASE2B, ENPP1, EXOC1, FZD7, GABBR2, GMPPA, GPR63, GRAP2, IFT25, IL17RC, KCMF1, KDELR1, LBX1, LILRB3, LRRC15, METAP2, MMRN1, N4BP3, OASL, PCOLCE2, PON1, RABGEF1, RBP4, SERP1, SERPINA5, SEZ6L, SF3B4, SLC30A5, SLC7A2, SNW1, SP140, SPEN, ST7L, STIP1, SYP, TCTN3, TM9SF1, TMX1, TNFSF10, TNNT2, TTLL5, UBIAD1

Column: advancesADV2021006410-suppl2.xlsx-Table_S9-Unnamed_105
Caption: Click here for additional data file
Genes (56): ACSBG1, AGGF1, ANKRD28, ARFRP1, ASCC3, ATG5, AURKAIP1, C7orf25, CAPN10, COL5A3, DOT1L, EMCN, GGA2, GNLY, GREM1, GUF1, KDM6B, KIF2C, LAS1L, LILRA2, LRRC15, MRPL22, MYOF, N4BP3, NAALADL1, NCBP2, NCKIPSD, PADI4, PCK1, PRDX4, PROM1, PRPF19, PRRC1, PSMF1, PZP, RARRES2, RGS5, SALL1, SEC24A, SERPINA1, SHANK1, SLC22A1, SLC35A5, SPATA7, SPOCK2, STAB1, STMN4, SULT4A1, TAC1, TBK1, TNFRSF14, TNNT3, TSLIG3A, TULP4, XPOT, ZBTB1

Column: advancesADV2021006410-suppl2.xlsx-Table_S9-Unnamed_106
Caption: Click here for additional data file
Genes (55): ABCB1, ABT1, ADO, ANKRD1, ARHGEF12, BAG3, BTBD7, CACNA1H, CCL16, CD93, CELA2B, CEP250, CHAF1A, FERRY3, FTCD, HECW1, HMGXB3, HNRNPUL1, HPS4, ICOS, INPP4B, JAKMIP2, KDELR2, KIF26B, MAPKAP1, MCF2L, MS4A6A, NPTN, OGFR, PDE5A, PRRC1, RAMP3, RBP4, SCAP, SDC2, SEC62, SERPINF2, SETBP1, SMC2, SOX18, SPINK1, STAB1, STRN4, STX8, TMEM165, TMEM87A, TNP2, TRAT1, TRIM3, TRIM9, TSSK2, UIMC1, UNC45A, ZC3H7B, ZNF358

Column: advancesADV2021006410-suppl2.xlsx-Table_S9-Unnamed_107
Caption: Click here for additional data file
Genes (54): ABCB4, ADAM19, ADCK2, ATF6, CA14, CLEC4A, CLIC3, CMPK1, CORIN, CRB1, CXCR6, DLGAP5, ELMO1, EXOC7, FBXO22, G6PC3, GLMN, GLYAT, GOLGA7, GPATCH2, GYG2, IFT38, IKZF3, KLHL18, LILRB2, LRRTM2, MDN1, MMADHC, MRPL40, NEDD4L, PANK3, PCDHA6, PCDHGA11, PON1, PREPL, RER1, ROBO4, RTN4, SALL1, SEC61B, SLC16A8, SLC2A2, SRPX2, SUN1, TAT, TCEAL2, TRA2A, TSPAN7, TTC17, UBN1, USH2A, WWP2, YIPF1, ZNF358

Column: advancesADV2021006410-suppl2.xlsx-Table_S9-Unnamed_108
Caption: Click here for additional data file
Genes (53): AAK1, ABCB9, ADIPOR1, AKAP13, ANKS1A, BCKDK, CACNA1H, CD300A, CLDN6, CPAP, CSTF2T, EFEMP2, EMILIN1, FBXO24, GMEB1, GPR137, GPR171, IMPACT, IRGQ, KYNU, LAX1, LMAN2, LONRF3, MASP1, MELK, MRTFB, NDUFB11, NPHP4, POFUT2, PPCS, RANBP6, RWDD1, SDC2, SEC61A1, SERPINA1, SERPINA7, SHISA6, SIN3B, SKIC3, SLC6A1, SNAP91, TDRD7, TMEM50A, TNFRSF13B, TRAIP, TRPC3, TTLL5, TUBA8, UBIAD1, UQCRQ, VPREB1, VPS35L, ZMYND11

Column: advancesADV2021006410-suppl2.xlsx-Table_S9-Unnamed_109
Caption: Click here for additional data file
Genes (53): ABCB9, ADAT1, CACNG3, CACNG5, CASS4, CCDC40, CHST5, CLDN1, COQ6, CPA4, CXCL13, DAAM2, DIRAS3, DNAJC16, FAM32A, G3BP2, GPR132, HAMP, INTS11, KCTD2, LYZL6, METTL9, MMADHC, NCKAP1, NPHP4, PLK4, PMFBP1, POMGNT1, PRRC1, PZP, RALY, RCAN2, RNF186, SACM1L, SAFB2, SCRG1, SELENOP, SERPINA4, SIN3B, SLC10A1, SLC13A4, SLC16A6, SLC7A2, STAB1, TIMM22, TM2D1, TMED10, TRAPPC4, TREX1, UGT2B4, ZNF16, ZNF208, ZNF471

Column: advancesADV2021006410-suppl2.xlsx-Table_S9-Unnamed_110
Caption: Click here for additional data file
Genes (50): AIPL1, APOL1, ARL2BP, ATP13A1, CACNG4, CAND1, CCL27, CEP57, CHST12, COPZ2, CRLF1, CTDSP1, DIRAS3, DNAJC13, DNASE2B, DNPEP, EPN2, EXOC5, GABARAP, HARS2, HNRNPA3, IPCEF1, KCNAB1, KCTD2, KDELR2, KIF14, L1TD1, MCTS1, MDN1, MRPL17, MTO1, NRBP1, OR7A5, POP4, RET, RIGI, RLIM, SERPINF2, SLC22A1, SLC2A2, SLC49A3, TMED7, TMEM39A, TPX2, TUBA1B, UBE2L6, UBQLN2, VPS54, YIF1B, ZNF214

Column: advancesADV2021006410-suppl2.xlsx-Table_S9-Unnamed_111
Caption: Click here for additional data file
Genes (50): ACTR10, ADCK2, AKAP8L, AP3B2, ARPP19, BEST2, CA14, COL5A3, CSTF2T, DACT1, DCLRE1A, DCTN4, DHRS3, EDC4, FBXO3, FCF1, FXYD1, GLOD4, HRH4, HSD17B6, IL32, IQSEC3, ITM2A, KIAA1614, KLHL12, LMBR1L, LSM14A, MATR3, MMRN2, MRPL15, MTCH1, MTHFD2, NCDN, PDLIM3, POFUT1, PRG3, RNASE4, RPH3A, SETD3, SLC24A2, SLC30A4, SLC6A1, SPINK1, SRRT, STMN2, TRIM32, UFSP2, WASHC4, WDR45, YIF1A

Column: advancesADV2021006410-suppl2.xlsx-Table_S9-Unnamed_112
Caption: Click here for additional data file
Genes (51): ABCB11, ACBD3, ADAMTS2, ADAT1, ARL2BP, CCDC88A, CCL16, CD93, CISD1, CLEC1A, CNIH4, COPS4, COPS8, DBF4, DKKL1, EDA2R, FAM120A, FAM124B, FBXO9, FCF1, FGF23, G6PC3, HIGD2A, KLK8, MTCH1, NSUN3, PCSK1N, PDLIM7, PIP5K1B, PON1, RANBP9, RWDD1, SAR1A, SCAMP2, SCARA3, SEC24A, SEC63, SLC10A1, SLC7A11, SOX13, SPP1, STAP1, STX12, SUN1, TAB1, TAT, TMEM184B, TRAPPC2L, TRMT2A, TXNL4B, WDFY3

Column: advancesADV2021006410-suppl2.xlsx-Table_S9-Unnamed_113
Caption: Click here for additional data file
Genes (50): AHDC1, AKR1D1, ARPC2, ARPC4, CCDC40, CLDN17, CLEC1A, DCLRE1B, DDX47, DDX56, ELOVL1, ERLIN1, FBXO21, FNDC3A, KCNMB4, LMTK1, LRRC3, LTB4R2, METTL3, MGAT4A, MKRN2, MTCH1, MTCH2, MXRA8, NCAPD3, NEU3, PAPPA2, PPP1R3C, PRKD3, PROZ, RNF11, RPH3AL, RPUSD2, RSL24D1, SEL1L, SEMA3E, SERPINA7, SIK3, SLC22A1, SPARCL1, SPEN, SPIN1, STIP1, TBC1D16, TCL1A, THAP10, TMED7, TRAPPC4, TRMT2A, ZBTB7A

Column: advancesADV2021006410-suppl2.xlsx-Table_S9-Unnamed_114
Caption: Click here for additional data file
Genes (48): ADAMTS3, ADI1, BCAS2, BFAR, BMP10, CCDC90B, CDC40, CIAPIN1, DCTN5, DDX47, DNAI1, ERC1, GABARAPL2, H2BC13, HEPH, IFIT5, ISG15, KDELR1, KIF2C, KYNU, LILRB1, MBTPS2, MOSPD3, MTCH2, OLFML3, PPFIA2, PRKD2, PROX1, PRX, RAD50, RALY, RNF167, RPUSD2, SCG3, SEC11A, SETX, SLC1A1, SLC30A5, SPAG5, SPINK1, SRRT, STX17, SULT2A1, TSPAN13, TXN2, UGT2B4, VPS4A, ZNF426

Column: advancesADV2021006410-suppl2.xlsx-Table_S9-Unnamed_115
Caption: Click here for additional data file
Genes (48): ACAP2, APOL1, AZIN1, CD300C, CNKSR2, DNAJA2, EIF3L, FAF1, FBXL8, FN3K, GAL3ST1, GMPR2, GPKOW, GREB1, HUNK, IBTK, KDM6B, MAGEF1, MAPKAP1, MAST1, MBOAT7, MRC2, NPTN, PCDH12, PGLS, PSMD14, PXMP2, QPCT, RASL10A, RCN3, SERINC3, SLC2A2, SNX13, SPP1, SRPRB, STX18, SYNJ1, TAT, TM4SF5, TOR1AIP1, UCHL5, UNC5C, VPREB3, VPS4A, WDR11, YIF1B, ZDHHC24, ZFTA

Column: advancesADV2021006410-suppl2.xlsx-Table_S9-Unnamed_116
Caption: Click here for additional data file
Genes (48): ABCB11, ACBD3, ACTR10, AKR1D1, ANAPC2, ATP6V1D, C7orf25, CACNA1G, FAIM2, FKBP10, FSCN3, GANAB, GFPT2, GLMN, HDHD5, HSD17B6, KLRG1, LILRB5, LONRF3, MAEA, MLH3, NEU3, NR1H4, OS9, P2RY13, PADI4, PODXL2, POM121L2, PRDM14, PRKD2, RARRES2, RWDD1, SERPINA7, SIPA1L3, SIT1, SLC10A1, SLC39A6, SPOCK2, SPTBN5, STAB1, TCTN3, THUMPD1, TINF2, TRNAU1AP, WDR13, ZFYVE16, ZMYM1, ZNF771

Column: advancesADV2021006410-suppl2.xlsx-Table_S9-Unnamed_117
Caption: Click here for additional data file
Genes (47): ABCB11, ADAM7, ARHGAP26, ASTE1, ATG9A, C7orf25, CD96, CLSTN2, DDN, EIF2AK1, EMCN, FBXL4, FBXO11, GAPDHS, HS3ST3A1, IMP3, INA, KBTBD11, KLHL18, MAGEF1, MRPS28, NECAP2, NXF3, PARD6A, POMP, PPIH, PUF60, RAB35, RBP4, RNF144A, RUVBL2, RWDD1, SCFD1, SLC17A4, SLC22A1, STX12, SULT2A1, TAS2R14, TBC1D10B, TCEAL4, TDO2, TMED10, TREM1, TRMT112, TUT1, VSX1, ZBTB32

Column: advancesADV2021006410-suppl2.xlsx-Table_S9-Unnamed_118
Caption: Click here for additional data file
Genes (46): ABCB9, ABCF3, ACTL7A, AHNAK, AKAP4, ANAPC2, ANKS1A, ARHGAP15, ATP6V1D, BTBD1, CACNA2D2, CALY, CHD9, CHST8, CMPK1, EDIL3, EMILIN1, EXOC7, FBXO22, FOXD3, FSTL4, GIT1, GPKOW, HS3ST3A1, MIOS, MORC1, MRPL9, MYOF, OGFR, PCDHGB5, PFDN6, PGLS, PROZ, SALL1, SF3B4, SLC17A2, SPINK1, TAT, TBC1D17, TFPI, TPX2, TRIM14, UFC1, WNT16, XYLT1, ZNF117

Column: advancesADV2021006410-suppl2.xlsx-Table_S9-Unnamed_119
Caption: Click here for additional data file
Genes (47): ACTL6B, ALDH1A2, BTBD8, CDH19, CHMP4A, CHST12, CPNE6, DNAJC13, ERGIC3, ETAA1, FAM32A, FTO, GLT8D2, GPKOW, GPR171, HMGN4, HP1BP3, HPS5, ISCU, KYNU, LRRC17, LSM1, MAP4K5, MRPL15, NCDN, PCDHGA1, PDIA2, PTPRT, REC8, RPS6KC1, SDC2, SERPINA7, SLC35E1, SLC38A12, SLCO1B1, SLCO1C1, SOX18, SPATS2, SPP2, TACC3, TM2D1, TM4SF4, TRAPPC4, UBR2, ZC3HAV1, ZEB2, ZKSCAN3

Column: advancesADV2021006410-suppl2.xlsx-Table_S9-Unnamed_120
Caption: Click here for additional data file
Genes (46): ACSL6, AHDC1, ARL4C, BTN3A3, CABP5, CNIH4, DDA1, DDX4, EID1, EIF3M, FAM120A, FARP2, FBXL5, GATAD2A, GNLY, GPR173, MPIG6B, NXPH3, OSTM1, PDE11A, PHOX2B, PNMA3, RAB33A, RABGEF1, RACGAP1, RNF11, RNPEPL1, ROBO4, RTRAF, SEC61G, SELENBP1, SIN3B, SLC12A8, SLC22A7, SLC2A2, SLC49A3, SNW1, SPATS2, SULT2A1, SVEP1, TDO2, TREX1, TTR, UBE2Q1, UFC1, ZC3H14
